Paper: PMC3966566
Gene lists read by software from the paper's tables and supplementary files (Rummagene). Names were converted to human gene symbols, whatever the organism studied; row order is not kept.

Column: v1.xml-Table_1-Gene
Genes (28): APC, ATM, BAP1, BARD1, BMPR1A, BRCA1, BRCA2, BRIP1, BUB1B, CDH1, CDK4, CDKN2A, CHEK2, KIT, MLH1, MRE11, MSH6, MUTYH, NBN, PALB2, PMS2, RAD50, RAD51C, RET, SMAD4, STK11, TP53, VHL
